Paper: PMC6851563
Gene lists read by software from the paper's tables and supplementary files (Rummagene). Names were converted to human gene symbols, whatever the organism studied; row order is not kept.

Column: PEDI-20-720-s001.docx-0-Gene_Allele_or_Haplotype
Caption: class I and non‐HLA T1D susceptibility genes, and from HLA class II protective alleles (**Supplemental Table 1**)  Supplemental Table 1 List of SNPs determined GPPAD‐02 and risk score calculation  Click here for additional data file
Genes (35): SH2B3, TLR8, CTRB2, PTPN22, GLIS3, CTLA4, PTPN2, IL27, SMIM20, ZFP36L1, COBL, CTSH, CD226, IFIH1, CENPW, RASGRP1, GAB3, ORMDL3, CCR7, INS, SIRPG, IL7R, IL2RA, SKAP2, PRKD2, PRKCQ, TNFAIP3, TAGAP, RGS1, CD69, CLEC16A, ERBB3, BACH2, IL10, IL2
